Paper: PMC9828051
Source: Rummagene, which extracts columns of genes from supplementary tables. Genes are given as human symbols even where the study used another organism, and not in the table's order.

Column: INA-32-0.nxml--Kitchen_ID; INA-32-0.nxml--Percentage_of_PN_CO_and_PSA_CO_concentration_pairs_in_each_regime
Caption: measured during field campaigns in biomass burning environments. 46 , 56 , 84 , 10**3**  Summary of indoor PN‐CO and PSA‐CO correlation analysis (Figure 6) and percentage of PN‐CO and PSA‐CO concentration pairs in each regime. For each kitchen, the regime with the highest r‐value is denoted in bold font (for PN and PSA)Regime 1: high UFP + FPs, low CO (near y‐axis)K1K2K3K4K5K6K7K8K9
Genes (6): KRT1 KRT3 KRT4 KRT5 KRT7 KRT9
